Source: Rummagene, which extracts columns of genes from supplementary tables. Genes are given as human symbols even where the study used another organism, and not in the table's order.

Genes (780): DAO, PTGES, LDHA, CPS1, ETNK1, GLS2, PTGIS, NAT1, PDE3B, PKLR, PDHA1, TBXAS1, ADA, CYP2B6, SRR, AGMAT, CYP2S1, AKR1C3, CA2, PLA2G10, CYP26A1, AMPD3, ACOX1, INPP4A, PEMT, KDSR, GPD1L, PRDX6, ACP3, DCTD, LDHAL6A, ALOX15B, CYP26C1, NT5E, DGKQ, FADS2, GMDS, NPL, PTDSS1, FBP2, PC, GPAT4, MGST3, GAD1, ACAT2, MTAP, AHCY, AGPAT4, DGAT1, PTGDS, PPOX, ALAS1, PIK3CA, LDHB, ALDH3B1, ACACB, CYP4A11, SUOX, AADAT, CPOX, ENPP1, ALDH1A2, ACMSD, GPX4, PIP4K2B, CSAD, ALDH6A1, DLD, PIP4K2A, PLPP2, OPLAH, CPT1A, GK, FMO1, ALDH1A3, FHIT, NIT2, ASNS, L2HGDH, HEXA, MGST1, GALK2, BLVRA, MTHFD2L, GNPDA1, CAD, PNLIP, CA9, EARS2, POLR3B, PDE7A, KMO, GFPT1, CDO1, GSTT1, BUD23, GGT1, CTH, GBE1, PLCB1, CMPK1, GPD2, CKM, LCLAT1, DPYS, LPCAT2, FMO3, PDHB, GFPT2, ALOX15, AOC3, ALDH1A1, PIK3CG, PNPT1, ACAT1, COX15, GSTK1, INPP4B, CBS, PLA2G2E, CEL, CYP4F2, MGLL, RDH5, UROD, MAT2A, EPHX1, ADCY3, AK4, LPL, DNMT3B, NMNAT2, SYNJ2, PNP, B4GALT1, MDH2, GDA, PMM2, GALT, LIPF, NOS3, POLR2B, CES2, HMBS, HMGCL, ECI2, FTCD, TREH, HAO2, GYS1, ENPP6, ACADSB, CRLS1, NADSYN1, GPX2, CS, ADCY1, HEXB, NMNAT1, RRM1, PLA2G7, CYP2A7, LDHAL6B, ADK, MTR, LPCAT3, PIPOX, RETSAT, ADH6, COX10, DNMT1, MAT2B, DDO, HK1, AMT, GSR, SGMS1, ECI1, GOT2, TYMS, INPP5E, PCYT1B, CPT1B, DTYMK, PTGES2, UCK1, CDIPT, G6PD, GLUL, KYNU, NOS1, PRODH2, UGT1A1, UCK2, PIK3C2G, ACP2, LIPG, GATM, CA5A, RPE65, SGPP2, GCLC, INPP5B, CA4, SEPHS2, ACER1, WARS1, NT5C, GART, INMT, MIOX, UGT2B4, PLA2G4A, GSTZ1, NT5C2, IMPA2, NNMT, PDE2A, GK2, AZIN2, ALDOA, PLCB4, PLCE1, MARS1, BLVRB, PIP5K1A, PIK3C2A, DDC, NEU4, GCLM, UGP2, PIK3C3, ADCY5, PIK3CB, DEGS1, ANPEP, CA1, DHRS4, LCT, GGCT, SAT2, SGMS2, OXCT1, PIP4K2C, PYCR1, AOX1, GLYCTK, GALK1, DHRS3, PYGM, GUSB, CYP3A5, PLA2G2D, DGKD, AMD1, POLR1C, ASS1, GLUD2, BHMT, ALOX5, TK1, MPST, DBH, PRPS2, ADH1B, DPYD, SULT1A2, CHDH, GGT5, POLR2G, ATIC, CBR1, UPB1, NPR2, IDH1, CYP1A1, HNMT, SI, NME2, ADH1C, PDE5A, MTMR2, GGT6, ACSM5, GBA1, NT5C1A, ALDH3A1, TH, ASMT, ALDH18A1, RRM2, DGUOK, ASAH2, ACADVL, FTH1, CYP3A4, IPMK, OAT, COMT, HPRT1, PIP5K1C, PLA2G3, CES1, PDE8A, G6PC2, PRPS1, FMO4, DLAT, GSTA4, ACSL5, CYP1B1, ACSS1, NUDT12, SARDH, CHKB, CDS1, CPT1C, GGT7, ACSL1, GPI, INPP1, DGKB, ASPA, PLA2G2F, PDHA2, TPI1, PIK3C2B, LDHD, ACSL3, NANS, AANAT, TPH2, GNPDA2, ACO1, CYB5R3, FLAD1, PCYT2, ADSS2, GCDH, NOS2, PFKFB2, SORD, CKMT1B, HPD, APRT, CYP4F3, NME4, UGT8, GPAM, UGT2B15, ACACA, TPO, PFKFB1, HIBCH, ACAA1, ME1, IMPA1, HADH, NME3, BST1, GSTA2, GSTT2, TDO2, AMDHD2, CDS2, MBOAT1, CNDP1, PAPSS1, DNMT3A, ACSS2, BDH2, MLYCD, PRPS1L1, GPD1, MPI, NT5C1B, SULT2B1, DGKG, BDH1, DGKE, GSTP1, FTMT, PAPSS2, GLB1, PI4KA, GSS, HMOX2, OXCT2, AKR1C1, DGKI, PLD2, PLA2G15, ALDH7A1, AGPAT3, ACP1, PLCB3, GUK1, ADH7, ENPP2, TAT, DMGDH, FMO5, ENPP3, UGCG, CBR3, TPMT, MMUT, ASL, INPP5A, GNMT, ABAT, AGXT2, PDE1A, UGT2B11, HADHA, BCO1, NMRK1, GPX3, ACER2, CHKA, MDH1, AKR1B10, GLO1, ACY1, SGPP1, MIF, CYP2C9, ADSS1, ACP5, AGPAT1, AGK, GSTM4, GPAT2, GAD2, GPT, ITPKA, POLR2A, ALAS2, GLA, GSTM3, UGT1A4, ALAD, B4GALT6, CA13, ACSM2A, ME3, PTGS1, PCCB, GRHPR, PLCB2, PAICS, LDHC, POLR2C, POLA1, LCAT, TYR, DHODH, AK5, ALOX12B, LTC4S, RDH11, SMPD3, GSTA3, NAMPT, PLA2G4E, GSTA1, DHRS9, GAL3ST1, PLA2G6, AK3, PDE4D, ALDH9A1, AMPD2, PAFAH1B1, AKR1C2, GNE, TXNRD1, PCYT1A, SUCLG2, NAT2, PYCR3, ACHE, MTMR7, GALE, PGM3, ALDOC, MCEE, SMS, GSTM1, HAL, SULT1A1, CYP3A7, RFK, ACOX3, SPTLC1, ALDH4A1, RDH16, OTC, PFKFB3, PCCA, HAAO, CYP2C8, GPX1, CMAS, RDH12, HMGCS2, PYGL, EPHX2, MTHFD2, UAP1, PRODH, CHPT1, CHIT1, HMOX1, UROC1, BAAT, RENBP, CYP2U1, PLD1, POLR3A, GAA, ADH5, HPGDS, DHDH, IMPDH1, XDH, POLD1, ALDOB, NADK, ETNK2, AGL, PHGDH, G6PC1, ALDH3B2, PNMT, PGM2, CHAT, ENTPD2, LRAT, NEU2, GNPAT, HAGH, PGM2L1, UPP1, EHHADH, ACADM, FECH, UGT2B10, SAT1, GCK, PFKL, CKMT2, PKM, AHCYL1, CTPS1, RDH10, POLR1E, MMAB, LIPC, AK7, CYP3A43, PISD, CYP2A13, UGT1A7, ACSM1, LPCAT4, PTEN, UGT1A3, UROS, CD38, GLDC, TXNRD2, PFKM, PCK1, SULT1A4, GUCY2C, FMO2, DGKH, SMPD4, MAOB, UGT1A8, PCK2, PLPP1, ADH1A, PAH, ASAH1, PGM1, CPT2, AWAT2, TPH1, MAOA, PLCG1, OGDH, DGKA, PYGB, GYS2, ITPA, SRM, GMPPB, NUDT5, PSAT1, CKMT1A, ARSA, POLR3H, SMPD1, CDA, CYP2C18, FBP1, CA12, PPAT, IDO1, ACADS, UGT1A6, GSTA5, PDE3A, LPCAT1, NAGS, IMPDH2, TKFC, SUCLA2, ECHS1, CYP2F1, NPR1, POLR2L, GLUD1, AACS, PDE4A, FAH, SYNJ1, PFKP, ACSL6, DGKZ, AK2, INPPL1, CYP2D6, AMPD1, ACO2, CKB, RRM2B, PFKFB4, PFAS, DUT, DCK, PDE1B, UGT2B17, UGT1A10, AKR1C4, ODC1, ADCY10, CP, ACSM4, IDO2, MGST2, SUCLG1, PLCG2, GFUS, ACOT12, AGPAT2, GPT2, PGS1, FCSK, MINPP1, ENTPD5, HDC, CERK, AGXT, UGT1A5, GMPS, ACADL, MTHFD1, NT5C3A, UMPS, ALDH5A1, ITPKB, LTA4H, ADSL, DGAT2, BPNT1, PTGS2, UGT2B7, SPHK1, ACSM3, PLA2G1B, NME1, PIKFYVE, AOC1, CYP2J2, TYMP, UGT2B28, PNPLA3, GOT1, ENPP7, KHK, HAO1, MGAM, CYP2A6, HADHB, GSTM2, ALDH1B1, GSTO1, PLA2G2A, ACAA2, PSPH, PGD, PIK3CD, SHMT2, SDS, OCRL, GBA3, LALBA, UGT1A9, PYCR2, SPHK2, CAT, TK2, IL4I1, ALDH2, MAT1A, ARG2, PLCD1, ARG1, HK3, HGD, AKR1B1, ADH4, CYP26B1, PDE8B, GLS, SMPD2, PI4KB, PHOSPHO1, MTHFD1L, HK2, CYP2E1, QPRT, SHMT1, ENTPD1, NEU3, SGPL1, NAGK, SPTLC2, MTMR1, PLPP3, ACSL4, MBOAT2, INPP5K, AKR1A1, TAFAZZIN, EPRS1, GALC, AGPS, ACER3, SULT1A3, SULT1E1, ADO, ALOX12, POLR1H, GAMT, UCKL1, GPAT3, IDH2, NNT, PGP, CYP4A22, CTPS2, ME2, CYP1A2, HMGCS1, GSTO2, POLR2D, NEU1, PLA2G5, INPP5J, ITPK1, ALDH3A2, AK1, MBOAT7, GMPR, UGDH, CYP2C19
Column: Table1.xlsx-Supplementary_Table_2-Supplementary_Table_2_metabolism-related_genes_obtained_from_GSEA_MSigDB_and_GeneCards

Genes (203): MRC1, SLC60A1, IQCN, TMEM121B, NCALD, SNAI2, BRICD5, EDA2R, PKDCC, RBM20, SLC6A9, RAB42, FAM110B, KCND2, SDS, ADAM20, APOD, CLDN5, COL6A3, PTX3, SPRED3, MCC, LSMEM2, CLDN15, SEMA3E, C20orf202, PHLDA2, NEDD4L, SPTA1, CCDC13, KCND1, C20orf203, CKMT1B, TMC6, CX3CL1, ZSCAN4, CA1, BICC1, WNT5B, APCDD1, HIPK4, TTLL10, TUBB3, GATM, MELTF, PDPN, FGF10, SLITRK4, PILRB, TMEM273, SYNC, ATAD3C, ANGPTL2, PXDNL, RNASE6, PAQR6, PLEKHG4B, ASB4, CTAGE8, TTN, CD5L, DNAH17, ADAMTS2, DOC2B, FCER1G, RCN3, PDE2A, DNHD1, SCUBE2, HMCN1, SGPP2, IL33R, KLF4, CPXM1, BEST4, MMP2, CCDC181, ADORA3, NNMT, FAM20A, DTNA, SULT1E1, PAK3, ARTN, NFASC, PLA2G2A, RASA4, KRTAP26-1, LRCH2, HAND2, LYVE1, KLF9, MINPP1, GGT5, SCN9A, VSIG4, GOLM1, SCGN, VNN1, PLXNA4, PDGFRA, GALNT15, MLIP, USP46, PGD, GABRR2, ID4, FXYD3, NMUR1, EPHA2, VEGFA, CUBN, EVPL, CYP4F3, PLA2G4A, EFEMP1, HBD, CD163, LTB4R2, SLC39A14, GRIN2C, GHR, GH1, ADAMTS1, SLC15A2, REEP1, RTN4RL1, RBP7, PAPSS2, INSL6, CFD, LPAR1, UVSSA, LGALS4, SLIT2, CPNE7, SLC16A7, NAV3, RAPGEFL1, CCDC116, SERTAD4, SIMC1, ADAMTS15, KLLN, RIPPLY1, LTB4R, SLC22A13, SCN7A, ARHGAP20, TMEM74B, TENT5B, PTH1R, GPR34, CTTNBP2, CHRM2, PRSS36, SPATA6, GNG2, CEL, FBLN5, GFRA2, SLC16A10, ANPEP, TIPE3, ACKR3, LRRC4B, MSH4, MUC19, ADAMTS17, CACNA2D4, NID1, PKD1L1, EML5, F13A1, NUPR1, KLF15, ADAMTS5, KCNMA1, ALPK2, DIO3, SPATA18, UCN2, IL18R1, PTPN13, MCM6, HSF4, CLMP, LDHD, FKBP5, BTBD19, DAPK1, CCDC141, GASK1B, ABCA8, ASMT, EBF1, COL11A2, BMP2, DYNLT5, TCF15, RTL9, ERVFRD-1, SLC22A17
Column: Table1.xlsx-Supplementary_Table_3-Supplementary_Table_3_The_overlapping_genes_of_DEGs_and_WGCNA

Genes (5): CKMT1B, MINPP1, CA1, PLA2G4A, ANPEP
Column: Table1.xlsx-Supplementary_table_5-Supplementary_Table_5_the_information_of_primary_antibodies_for_IHC

Paper: PMC11368757
